Paper: PMC8482617
Gene lists read by software from the paper's tables and supplementary files (Rummagene). Names were converted to human gene symbols, whatever the organism studied; row order is not kept.

Column: 12885_2021_8798_MOESM2_ESM.xlsx-sTable1-Stemness_related_genes
Caption: The workflow of this study is shown in sFigure **1**  Additional files 2: Supplementary Table 1 (sTable 1). Stemness related genes. Supplementary Table 2 (sTable 2). 240 differentially expressed LncRNAs between 32 normal and 375 tumor RNA-seq data points. Supplementary Table 3 (sTable 3). 98 lncRNAs (88 upregulated and 10 downregulated) were identified as DEsrlncRNAs. Supplementary Table 4 (sTable 4). 760 differentially expressed genes between the low- and high-risk groups. Supplementary Table 5 (sTable 5). The results of IPS analysis for TCGA STAD
Genes (37): CXCR4, CD24, ENG, PROM1, SDC1, CX3CR1, NES, BMI1, SMAD2, SOX2, ALDH1A1, CD34, CD38, ZFP42, PTPRC, FUT4, MSI1, CD44, HAVCR2, THY1, NGFR, KLF4, CXCR1, CD96, ITGB1, SALL4, DPP4, CD27, MS4A1, CEACAM6, ALCAM, CD47, CD19, ITGA2, POU5F1, IL3RA, ANPEP
